Paper: PMC13694392 (part 6 of 8)
Source: Rummagene, which extracts columns of genes from supplementary tables. Genes are given as human symbols even where the study used another organism, and not in the table's order.

Column: 401_2026_3110_MOESM3_ESM.xlsx-Oligo_PSP152TvCtrl-gene
Genes (2254): TTC27, ARPC4, PSPH, TNPO2, EXOSC6, MYL6, BLCAP, IGSF11, AHSA1, GSTP1, ALG9, ARF1, IAH1, FKBP5, FAM219A, SLC25A36, FMN2, SLC38A2, KLHDC10, PLLP, SCAMP5, SON, MPP2, SUN1, KIF19, FAM185A, DENND1A, AP3D1, SRP72, PNISR, CDC14B, USP54, UMAD1, TIMM44, ILF3, L3MBTL4, PDCD7, HSPA8, PNMA2, CCT3, ATP2B2, CD200, CERS4, RPS20, DRG1, PRH1, NEBL, FBRSL1, RIPK1, H2AC6, PKP4, ZBTB4, PLOD3, KLHL3, FXR2, TCERG1, EIF3A, KIF1A, PDE4D, CYB5R4, KDM5C, DNAJC16, GREB1, CEP126, BRMS1L, TLE5, RASAL2, COX5A, ENO2, USP32, AMY2B, KAZN, CEP290, WDFY3, PCDH9, GTPBP1, PHF19, SCLT1, MEF2C, FXR1, SLC2A1, AMPD3, HDAC4, ELN, TSPAN5, EXTL3, SGK3, CRB2, MBD3, TBC1D8, RPL7L1, FZR1, ARFGAP1, CCNY, DOCK4, HSPA1B, CPNE2, DDIT4, DAZAP2, EP400, RAB40C, ZNF585A, ZNF143, RAD54L2, RETREG3, FIGN, IP6K3, PMP2, NAA38, MICAL3, NEURL1B, PDE4B, GRIN2B, BMPR2, VMA21, SRP19, CEP83, SAMD12, CCM2, ZBTB7A, ABCA8, TMTC2, TCF12, CCDC126, RNF115, TBC1D12, NAP1L1, DNM2, FTCDNL1, CBL, GID8, DHTKD1, ENY2, CEP85, REXO2, PLGRKT, MANBA, MRTFB, RPTOR, NDUFAF6, EBF4, ACBD5, DDX18, PHTF2, PIGN, MAP4K5, ATP1A3, EPM2AIP1, USP7, TNRC18, PFDN1, LDB3, MEGF8, PPP2R1B, WSB2, CPM, UBE2O, EPHA4, PHF21A, DDHD2, GNA12, LRRTM4, FKTN, PWP1, ZNF667, ERBIN, CLSTN1, EFNB2, IGF1R, SPATS2L, CBX7, GIPC1, HDGFL3, KCNC2, ENTPD4, HERC1, RBM3, CC2D2A, CDK17, CSRNP3, BCL6, ATF7, APOLD1, NRXN2, NCBP3, DYNC1H1, KIAA1958, GXYLT2, PPA1, SERGEF, LDLR, SLC9A8, LPP, PCM1, ZBTB18, GUCY1B1, GTF2A1, MAD1L1, TBCD, GTF2F2, SELENOK, NDUFB2, PIP4K2B, CEP20, CSGALNACT2, CHRM3, MARF1, EIF1AX, ADA, TMC6, MAP1B, SESN3, SHB, CRELD1, SHANK3, RASA1, TMEM14B, ITM2A, PPP3CA, KAT2B, STIP1, ZC3H7B, AMER2, HMGB1, YAE1, ANKRD11, RSU1, SRP9, FCHO1, PPP2R3C, SLC16A7, ADAM12, SLC35A3, TFCP2, EEF1A1, PRKCE, TTC3, SCN3B, ACOT7, NDUFAB1, MBD4, FNIP1, SEMA4B, FRRS1L, SHOC1, FRMD4B, TDG, SETX, CLN6, ZXDC, ATP6V0B, GON4L, DSTYK, ALG14, SEPTIN2, CPLANE1, ERO1A, TIAM2, PCYOX1, PRP4K, IFT88, TXNDC12, SWI5, ADCY1, MAPK3, DENR, NARF, PCSK6, DNAJB11, USP11, DNAJB1, CCNL1, FBXW2, SYN1, SPECC1, PRNP, TET1, DIP2C, CADM2, PRCC, PPWD1, DIS3L, L3HYPDH, RABL6, PSMB6, WHRN, NCDN, PLCXD1, UBE2D3, SLC17A7, CIT, SULT4A1, TAFA5, MSRA, GPM6A, PPME1, RNPC3, RDX, SLC6A6, IMMP1L, SLC6A8, ECE1, MVP, ANKRD36C, UBE2M, RBM14, NMT1, BRCA1, MCRIP1, IKZF2, ZZEF1, CHMP4B, AGAP1, CDK6, PNKD, RPS27L, ADIPOR1, TMEM94, SCPEP1, NAA16, ZCCHC2, PUS7, RTL8C, TMEM9B, PPIG, GRM7, TRIM37, DCTN5, EIF4A1, PAN2, NONO, DGKB, PLEKHA5, CDH18, INTU, MLLT10, CHORDC1, MYH10, SRPRB, KLHL7, MAPKBP1, PICALM, POGZ, RNF20, PPP2R2A, GNAO1, WDSUB1, FRYL, PRPF8, ENOSF1, ARL6IP4, KDM5A, ZNF347, MICOS10, FARS2, MITD1, MYH7B, CERCAM, RABGEF1, HYDIN, BEST1, NXPE3, ADAR, ST18, SBDS, IRAK2, PSMB3, PLCL1, HADHB, ZNF169, WASF1, LZTS3, SAMD4B, RNMT, EIF3J, H2AZ2, KIZ, TAF4, ECH1, RPL36A, DAPK2, AGL, ODF2L, NUP155, CRTC3, IFT74, CABIN1, TRPC1, PDXK, C5orf15, HEPACAM, ACER3, REPS1, CALD1, NFASC, DNAJC18, MND1, WDR17, PPM1K, PDZD8, EXOC3, SETD7, GABRA1, ZBTB8A, CREG2, RNF125, CTBP2, LENG8, C10orf90, ABI1, FECH, SLC35E4, MYEF2, FNDC3B, EXOSC10, RYBP, VCP, NPAS3, LYRM7, CMTM4, DCAF16, IFI16, C11orf58, HMBOX1, PHF2, STK39, MARCKSL1, HGSNAT, SZT2, CHST3, SUPT6H, SEMA4D, ARAP1, AP2A2, DUSP16, ZNF189, SLC2A12, KDM6A, ZNF488, CIZ1, PLAA, TF, SUPT16H, TPRN, SELENOP, KCNQ5, EVI5L, PER3, SLK, EXTL2, GAPDH, BCLAF3, TSPYL4, SUPT3H, SCAF1, GOLGA4, RIMS1, ZNF780B, TNKS, MRPL42, RASGRP3, SEC23IP, ZNF536, GABBR1, SLC1A2, PGAP1, CELF2, TRMT10B, GRIK4, GPR135, VKORC1L1, CRCP, MBNL1, PDK4, MAP2K4, AKAP11, ATXN1, IPCEF1, CFAP44, BRD2, CACNB4, AP2S1, MEIS2, DTD2, ITM2C, NCOA7, VRK2, CACYBP, MYO15B, TGS1, ZIC1, TEF, SLC25A37, SLC35H1, NSF, CNN3, GCN1, OFD1, POLR2F, HNRNPH2, PDIA6, MCF2L, PPDPF, ARMCX5-GPRASP2, PSMD5, DDX19A, SLC22A23, AGPAT1, STX5, FZD3, RAB9A, APLF, FBXO32, GSTO2, SYNJ1, TMCC3, NECTIN3, GABPB2, RETREG2, UPF3B, CAP2, DNAJB14, ZNF652, PRPF38B, METTL2B, SLC66A2, EIF4H, UBN1, PSME4, ARL14EP, RAB22A, UBB, SUMO3, APMAP, TP53BP2, GALNT6, CBLB, ENSA, PDP1, NPEPPS, RANBP6, GATAD2A, ZNF721, RPL6, S100B, CDC42BPB, CREBL2, DGKZ, ZRANB2, ARCN1, CENATAC, FAM227B, CCDC3, KLF3, GOLGA8A, DDX42, MAPK9, MAP3K10, FOXRED1, SCG5, PEG3, GIPR, CBX4, CZIB, CTNNA2, MET, PIM3, LCORL, FAM53B, SDCBP, SBF1, SNX19, APBB1, BRI3BP, SFMBT2, SLC4A8, CDK11A, NFIB, AP5M1, PSTK, TMED4, TMEM140, TXNL4B, H1-10, TOLLIP, ANKMY1, LIPE, TMEM59L, WDR13, BEND6, PPM1B, BCAT1, ZCCHC8, CNIH3, PACRGL, NRG2, BBX, ATP8A1, WWOX, SMYD3, EFS, BSG, PAXIP1, ERCC8, CIAO2B, RPS6KA3, CCDC191, XPC, REST, NSUN2, DHX30, P2RX7, LDLRAP1, PIK3CB, KCTD1, SHISA4, TLCD4, ALCAM, GCC2, TMEM273, TMEM232, SLC25A27, SLC60A2, CLPTM1, ZNF782, NOL8, PDE6D, GOT2, SPHK2, SELENOM, CCDC59, RPS26, CRTC1, ATP11C, BLZF1, CPEB3, TPM4, RASSF2, ERICH1, CAMK1D, PTK2B, GTF2H3, HIPK3, TAF11, EIF4E2, ECHDC1, JUN, ADGRL3, KCTD20, RNF220, SOD2, ZNF333, TSPAN14, HBS1L, RPH3A, DLGAP4, DPYD, GRIK2, SNX25, RCC1L, CTBP1, SPTAN1, DGCR2, MPHOSPH10, CCK, MT3, SIAH1, SYMPK, GFOD1, ZNF365, DNAJC1, RILPL1, FBXL7, SCG2, IQCJ-SCHIP1, USP3, SIN3B, DDI2, WIPI2, AZI2, RPL27A, CSMD3, ZNF573, ZC3H13, PDHA1, NLGN1, DPP6, RER1, KDM4C, PGM2L1, APOE, RBM27, RAD50, HCN1, PTBP1, PNPLA7, ADHFE1, RMP64, TMT1A, SH3TC2, CDIN1, ZNF587, LHFPL2, MEAF6, DECR1, C9orf85, MED1, EEF2, UCHL5, SSR3, ZDHHC5, NDUFS1, RAD18, ZSWIM6, PSMD7, SNRK, HACD1, SPOCK2, AFMID, MARCKS, DKK3, MPDZ, DOCK1, PTPRD, PMF1, GPIHBP1, CHRM5, ITPK1, XPOT, ENPP2, MAP1A, MRPS27, SDF4, ERGIC1, ERI3, GIGYF1, EEFSEC, KCTD2, UCHL3, ZNF141, TBC1D10B, TFEB, YPEL2, IFNAR2, UBLCP1, ZNF540, TMEM98, DHCR7, PPARA, VPS29, RFX3, SLC5A11, KHDRBS2, EIF4ENIF1, DNAJC10, SPNS2, SLC4A1AP, BPTF, YWHAG, G3BP2, ST6GALNAC3, NMRAL1, RING1, TANC1, CCNH, ZNF439, C2orf76, CADM4, TRIM62, TUBA4A, SSBP2, CCDC102B, ASPNAT, GOLGA3, BOK, ARSB, MLLT1, GPATCH2, KANSL1L, ACVR1, EHMT2, XPO1, RIMS2, XRRA1, BCO2, NAALADL2, ZNF84, NFKBIZ, PTCD2, EVA1C, CCT8, RTKN, KIAA1549L, USP8, NUDT21, NCKAP5L, H2AX, AKNAD1, HNRNPUL2, ROR1, CALN1, FOCAD, OAT, RBM48, TRPV1, PLCG2, ARHGEF9, BRD1, GRIA4, SPRED2, STEAP1B, MOG, CAMK2A, NUDT3, CDKL1, SH3BGRL3, CA11, SNRPA1, SNAP91, ZNF594, TRAPPC12, GSTCD, ZNF430, CEP192, PDE10A, CSMD1, CCDC122, CPEB2, CST3, UGT8, KLRD1, GNPDA2, PLEKHM2, DNAJA1, CNTNAP4, RELA, GPRC5B, CDC37, NUCKS1, ARHGDIG, NAALAD2, NRBP2, HS6ST3, SCLY, RAC1, RIF1, EPB41L3, HIVEP3, PRRG1, CCDC112, TMCO1, PILRB, ZBED5, ERCC5, PSMG4, DNAJB4, ADAM23, CEP44, YJEFN3, EIF4G1, MLLT3, BAG5, FAM217B, BPNT2, PLCL2, ARRDC2, HNRNPL, KCNQ3, INSIG1, KCTD16, HSD17B7, CCDC117, PSMF1, CTDSP2, ARMC1, CSMD2, NARS1, CFAP97, OLIG2, GBE1, PPP5C, UBE2Q2, THRA, NUP54, STPG1, HNRNPR, LTN1, NUCB1, RASGRF1, WBP11, CISD1, CYP7B1, RPLP0, OSBP2, ANKRD18A, CD81, KMT2D, ELOVL5, ETV5, APC2, MT-CO1, CLIP1, PNMA1, TATDN3, ATG14, BCR, CAMK2N1, COL16A1, RUNX1T1, RALBP1, RNF13, ATP6V1G2, ATRNL1, CXADR, FAM81A, ABCA6, MAP3K13, SH3GL2, CCDC47, ALDH6A1, DYNLL2, CLDN12, SLC9D1, ERBB4, ARHGAP22, SSX2IP, ABHD17A, LGALS1, RPL22, CCDC82, SNRNP200, GALNT13, SMARCC2, UBAP2L, RNF11, MTG2, ATG10, HOOK2, TMEFF1, ZSCAN30, KAT2A, HMGN2, RAB6B, APBB2, CTSB, SLC25A29, ADIPOR2, ZNF462, CHP1, ROBO1, NSUN3, JAK1, KANSL1, DYNLL1, CABYR, CELF4, TOMM20, FILIP1L, RHBDD2, WDR41, ARL15, TMEM63B, ARL17B, FKBP1A, RBBP6, ALS2, ESF1, SOX2, SCAMP1, RELN, NRG3, SRD5A3, MRPS6, CAT, TCEAL4, DLG1, TLE4, MBOAT2, NFATC2IP, USP4, C11orf65, TULP3, FLCN, ANKZF1, TMED8, CRAMP1, FAM162A, SYNJ2, DBF4B, GREM1, EXOC7, GPR155, TPI1, CARNS1, DMAC2L, PGAP4, ZYG11B, PCLO, DRAP1, ATMIN, UNC5B, SLC35B4, SRFBP1, PTCH1, UPF2, SYT16, ETFDH, SDAD1, FMNL2, TCAF1, CCDC30, LMF1, EIF2AK1, CEP68, P4HA1, MEF2D, CPLX2, GSTO1, HACL1, RPL37, DMTN, ZSCAN26, SLC6A1, DENND11, MAT2A, MRFAP1, ARL1, NPHP3, MAL, PRDX6, PPP2R5A, DYNC2I1, NPTXR, SKIL, ACAT2, PDPR, ZKSCAN1, INSYN2B, PEX26, PNN, CNKSR2, PPP2CA, CDK5R1, FRMD4A, RRP1B, HAGH, KIN, ADAMTSL3, COBL, INSYN2A, RBM8A, SEM1, NUP210L, BKGD, RGS7, MAP7, PRMT3, PTGDS, MORC4, COXFA4, SLC39A9, TMEM132B, RAD23B, ZNF706, LIMCH1, ADCY3, SLC71A2, C5orf24, SAFB2, SPOCK3, PCDH7, LYRM4, USP5, BTBD2, SECISBP2, POLR2B, PAG1, SEPTIN3, ARAP2, TMEM168, RUNDC3A, NUFIP2, PPFIA2, ARHGEF7, GRIN2A, VEZF1, DCP1B, SAMHD1, CFTR, NALF1, NUP88, ZFAND4, RUFY2, SLC17A5, KEAP1, CDK12, PRPF19, CAMKK2, ZMYM4, SORT1, PLD5, PUF60, AMZ1, VAMP4, PRDM2, ACOX1, UTY, DDHD1, AUTS2, CCT5, VAMP7, INA, USP9Y, BLTP3B, LRRC4B, PPP1R10, STMN4, SYNCRIP, CCDC50, PAQR4, TMEM178B, USP36, WNK3, METRN, PTPRK, QDPR, MED29, VGF, PHACTR3, RESF1, VCPIP1, ZMIZ2, ATIC, NRXN1, PPP6C, ATG16L1, ERGIC3, NFYC, MAPK14, SH3BGRL, SYTL2, RAB11B, ZMAT1, BACH1, FAM131B, IREB2, PHB1, TNIK, MCAM, CCDC144A, HNRNPA3, PYCR2, EPN1, NCS1, POLR3A, AFG3L2, STARD10, DCUN1D5, CLMN, BCL2L14, EPB41L2, RNF214, UQCRFS1, CAPN3, RAD23A, BAHCC1, GRIA3, WASL, KLHDC3, RALGAPA2, RPLP2, CTDNEP1, PI4KB, STMN3, BRD3, YJU2B, SLC9A6, ARNT2, PDAP1, INTS13, CACNG7, SCRG1, USP13, ATP11A, MYRIP, LRRC58, SNX4, NLN, PPP2R1A, CDH20, SMIM7, AFF3, BTBD8, PAK4, CMTM5, UBE2I, PGS1, SENP5, HNRNPA0, CSNK2B, LIMA1, SIK2, NUP93, CYRIA, SYT4, PMEPA1, GRIN1, CLCN2, ANAPC16, GPI, ARHGAP17, SMARCB1, PDCD5, PLPP4, MTPN, DDB1, PREPL, PHYHIP, LRP4, GPM6B, ZNF91, SLC12A5, EDIL3, GALNT15, GAS7, CNOT6, PIGC, SZRD1, GRID1, TJP2, CDKN1C, LRP1B, GNA11, TMEM131L, MYT1L, PAK2, ATRX, MDN1, NAPA, ANP32A, HTT, TIPRL, CCDC171, AIG1, HSPH1, PEAK1, RBFOX1, IMPA1, SEC24C, PHLDB1, ZDHHC11, KCNH1, SEC23A, SORCS2, MGST3, SRGAP1, FAM149B1, SV2A, SUPT5H, ZNF276, GSKIP, STK4, ATPSCKMT, HTATSF1, ZMAT3, LMTK2, CDH19, PACS2, DLG2, ELMO1, PTTG1IP, PPP4R1, ARID1B, GTF3C1, TRAK1, L3MBTL1, ZNF814, SPACDR, ZNF528, MYSM1, MT2A, RRM2B, TBL1X, AVEN, TPR, GGA1, MEGF10, YIPF6, CEP120, VSIG10, UCK2, GPD2, GRAMD2B, PPP4R2, CD22, ZBTB41, MCPH1, LRPAP1, CXXC4, CCP110, MIDN, TRNAU1AP, SUPV3L1, CNTNAP2, TSPYL1, AAGAB, GALNT11, TCOF1, JADE3, KHDC4, THRB, LMBRD2, GBF1, LRBA, HEPH, PRIMPOL, ITGB3BP, THBS2, ZNF3, ADAMTS14, RPS25, GAMT, GNB5, TP53TG5, VGLL4, ATF1, COPE, BBS9, FMN1, PACSIN2, SYNE1, SMARCA4, BCL2L13, KDM3B, COX15, TBC1D8B, PRDX5, CRYAB, SMG9, DENND6A, GABRG2, MYO5A, USP42, PRKAR2B, CEBPZOS, RBSN, FYCO1, VTI1A, CWF19L2, ZNF791, NEFM, ZFPM2, CHDH, SDHA, RPS11, OGA, EXD3, SLC35A1, PCYT1A, HLTF, LRP2BP, NLGN2, IQCK, ZSWIM7, ZNF559, FAM13B, BCL2, GOLGA5, SUN2, DIPK1C, ITPR1, PIN1, CDH4, PSMC1, CLCN6, PDE6B, HELZ, SNCB, ANXA5, CCNL2, TSPYL2, GFAP, RSPRY1, NFIA, AEBP2, RIOK3, FRS2, POLR2A, PRKD1, RNF10, ZNF322, GABPB1, DTD1, LUC7L2, PDE9A, MAPK8IP3, TSGA10, ACSS1, IDI1, RAPH1, ZCWPW2, PCNX2, MZF1, LACC1, DLGAP1, CCDC25, ZFYVE28, CCZ1, SPATA13, LETMD1, ATP6V1E1, HSPA4, DCP2, TAGLN3, DTX3, BTBD10, LIN54, JAKMIP3, KCNK10, LDHA, AKAP19, SLITRK5, MAT2B, ZNF236, KMT2A, PXK, MED27, HSP90AA1, SYT9, PPP2R5B, ATOSA, NAV3, FBXO21, STXBP1, CNBP, LRRC40, MAK, LLGL1, RNF8, AOPEP, MAP2K5, TCP1, SGTB, ARHGEF18, BBS7, KATNA1, INPP4A, SH3D19, TNS2, FANCC, RPS3A, NPTX2, RB1, TMX1, MAGT1, IDH3A, PAPOLA, TRAFD1, CAVIN1, CIRBP, DNAH12, CNDP1, SDHC, KNOP1, TOPBP1, PJA2, CAMK2G, GLIPR2, ZCRB1, SAV1, GMPS, TMEM248, TENM2, ZNF106, PRRC1, TMBIM1, MLEC, BCAT2, PLPP3, FDFT1, ULK2, RNF4, RNF170, LLGL2, AFG1L, NUDCD3, PIGT, ARL17A, TSEN15, CCDC149, FAM131A, H3-3B, MAPRE2, FGD4, DNAJB6, CEND1, GRK4, AKAP7, CLPX, EPN2, BMPR1A, EIF3B, XIAP, NDUFA11, SLC39A11, POC1B, ARHGAP26, TCEA1, TRIM66, FAM135B, GRB10, COL9A3, FAM222A, FAM221A, EEF1G, APH1B, INTS6, KLHL20, FBXO7, FMR1, ICA1L, PLEKHH2, TAFA2, LIFR, DOCK10, C18orf32, OGFRL1, ENOX1, PTGES3, WDR82, PIEZO2, CARHSP1, CHGB, ZFYVE16, PDLIM5, MPST, SHC4, BAZ1B, POGLUT1, TPT1, NR1H2, ZBTB40, DCC, CCDC14, CCSER1, ATP5MG, FAAH, GMCL1, NADK2, NAT10, RNF34, ZDHHC2, PLA2G6, HABP4, LIN7C, RNF144A, MAPK6, HEY2, TMEM192, LYNX1, VPS4B, RTF1, SLC44A1, WASF3, MSMO1, ARPC3, ARID5B, SLC25A23, EFR3A, ALDH8A1, TCEA2, PTPN1, GOLGB1, VPS37B, TRIM16, VAPB, PELP1, VEZT, CMIP, FAXDC2, MACF1, NFE2L1, VBP1, TTI1, SLC6A15, AQP4, DCAF1, THUMPD1, MAP2K1, CNRIP1, SPEN, LUC7L3, ZNF713, KBTBD11, UTP23, ATG4B, HP1BP3, SH3GL3, CADM1, C9orf153, GTF2IRD1, CAMTA2, ARRB1, CRKL, EED, METAP2, CINP, GOLT1B, GNE, NRCAM, CETN3, LGR4, IFT122, FNBP4, ZCCHC17, MAGI2, ERRFI1, B2M, ATAD1, PRKACA, TMEM125, TMEM130, ZNF483, SAMD8, PSRC1, UBE2N, FAM169A, DCTN1, CLK4, TRIM26, INTS2, GPSM2, TMSB10, MED6, GRM5, PTPN2, PAQR6, CLIP3, GRIPAP1, SGMS1, AGGF1, WDR12, DGKD, CPQ, ACTB, RNF213, C14orf132, OS9, NKX6-2, HPS4, NDRG4, ARFGAP2, ELMOD2, SLIT2, NFYB, SLX4IP, PDE7A, PSMD8, CDKN2A, LZIC, DNM1, ARHGDIA, CDKL5, ANKRD44, ATXN7, DAB1, ARRDC3, SH3RF1, UBAP1, ARPP19, TK2, FAM178B, BACH2, HDAC9, SCN1A, PDPK1, SLU7, UBE2E3, HSD17B12, ZNF197, HLF, CDK14, ACSL6, SMAD5, TSN, MAPRE3, SMIM12, NDUFB6, PLD1, COMMD6, MT-ND6, NSUN6, PPFIBP2, KLK6, GABBR2, SPAG16, GRB2, TSC22D1, MARK1, RALYL, TICAM2, ITGB8, SCHIP1, PSMB1, RYR2, ELAVL4, PHAX, GRM3, PABPN1, GNB1, LHFPL6, RORB, TCF7L2, PTPN12, APOD, TRMT61B, SLC4A10, UBE2J2, DEGS1, ARL2, VSNL1, TMEM132C, GJB1, ARLN, ZNF518A, CDKL2, UBTF, DIS3, MCCC2, ATP2B1, HSPA5, SUMF2, SLC27A1, CLIP4, ADAMTS4, THEM4, RBM25, FHIT, NASP, SNF8, CPNE1, ZBTB16, FGF1, KIF5B, PRPF40A, SEC61G, SSPN, TXNIP, OSTM1, CWF19L1, TOP1, MORF4L1, WDR73, PRMT7, CASP8AP2, ABHD5, ACTR2, DHX36, PDE1C, LSS, LONRF1, FER, H2AZ1, MRPL39, GLMN, EGLN3, TCP11L2, NKTR, ACTR1A, LRRC1, CDH26, HELLS, MYO10, SMIM29, MPHOSPH8, TXNDC15, BDP1, SPRED1, NEK3, FGF14, PHACTR1, PTPRJ, SEMA3C, ST3GAL6, MVK, KLF15, UBQLN2, HYCC2, SMAD7, LRRC69, NOL4L, ACSL1, PTPN23, NDUFA12, SEMA7A, PIGU, NSRP1, PARL, DPP8, UTP6, SIDT2, DDX50, CA5B, PI16, GSK3A, JADE1, ACTR3B, ZMYM6, NRGN, SH3GLB2, SLITRK1, GDPD1, C6orf62, SQLE, SATB2, EEPD1, ATG5, GOLIM4, ATP6AP1, RAPGEF3, SCRN3, FAM168B, MARCHF1, COPA, ARL2BP, RAB5B, CAMKMT, TTYH1, AMPH, LMO3, NAPB, ZGRF1, CLVS1, FDPS, KMT5B, FYRD1, SEMA5A, CAMSAP1, BNIP3L, PRKAR1B, KIF5A, PRELID3A, ZC3H12B, CNST, GABARAPL1, LCOR, VPS13A, SLC12A2, RNPS1, BRSK2, IRF2, AP1M1, MITF, MAIP1, ALDOC, SIRPA, IP6K1, IQGAP1, GNAI2, CA2, MVB12B, SGK2, TRMT11, GJC2, MTA1, NCAM1, TCEAL3, ZNF25, ATP1B3, MMUT, MAP9, UNC80, UPF1, CBX6, ZNF512, UEVLD, ANP32B, SYT14, UACA, RAD17, ZNF770, ZBTB37, STAT2, TTYH2, PYGB, PHF12, NEO1, IVNS1ABP, ATP6V1B2, NCOA4, DNM1L, ILRUN, EMC2, CCDC7, TAF5L, WIPI1, ZFAND3, AJAP1, CORO1C, BOD1L1, ZFP30, SYAP1, AGPAT3, SNAP25, VASH1, KEL, B4GAT1, GABRB2, FRMD5, SASH1, RAB1B, DAG1, TRAPPC9, TRIP11, NR6A1, SH3PXD2B, SLC9B1, SEMA3B, COPS7B, ATAD2B, PSMD13, PIP4K2A, TMEM135, IDS, PEX5L, USP31, NOL9, MAPT, RHOB, PPP3R1, BCL2L1, MKLN1, PIP5K1A, PYROXD1, IMMP2L, PIK3IP1, BHLHE41, RPL4, MGLL, FAM161A, HOMER1, WBP2, CRLS1, NBN, NAP1L2, CAPRIN1, C9orf78, CASC3, RAB33A, NOVA2, TTC14, H6PD, AHCYL1, HSPE1, HTATIP2, DNAJC27, GDI1, PDCL, CTNND2, TBC1D13, UNK, TYW1, SCN8A, QKI, TPP1, CCDC88A, BRF1, UBE3B, DOCK5, SRP68, NENF, HSPA1A, MED24, NBDY, IL10RB, KLHL18, BCL2L2, CD47, CSNK1E, LRIG3, YTHDF1, IL3RA, MIF, TMCC2, TMEM170B, ETFA, BCAS3, UBE3D, L2HGDH, COX19, KCNJ2, JOSD1, MTX3, LEPROT, WBP1L, MGAT5, CEMIP2, LRRC49, SNAP23, LY6H, C2CD3, CMC1, NSG2, LAMP2, RPS27, GOLGA1, SYN2, CLEC16A, FAM168A, YME1L1, ATPAF1, CERS6, CFAP298, PLXND1, MID1IP1, RPS6KB1, DNHD1, FAM199X, CCDC186, ZNF358, TTF2, GRID2, EXOC1, DBT, ACTG1, MRPS18C, DGKE, ASPH, NUCLEOLIN, GPBP1, PLEKHA3, TASP1, PCDH10, NTRK2, SCYL2, HNRNPH3, BAG4, TSPAN7, INPP5F, HINT1, RPS13, RAB2B, LATS1, TUBB2A, ZNF235, BTAF1, CORO2B, ZFAND5, MRPS21, NELFCD, LMTK1, KCNIP3, CCSAP, HSPA13, PLCB1, XYLT1, HMGXB4, TARBP1, INTS7, CROCC, BET1, GGCX, HPS5, RIC3, ENPP6, CIPC, SLCO3A1, GCNA, SRCAP, ASTN1, PIR, ABAT, NFIX, ARFGEF2, ATP6V1G1, PRKN, GGNBP2, TENM3, PRRC2A, AP1S1, MFN2, SEPTIN10, NFKB1, AKAP9, BRSK1, MAP4, OTUD7A, STAU1, MSI2, TOX4, BCL7C, RPA1, CUTA, SRRM1, USP22, LRRC28, UBE2Q1, ZNF10, WDFY2, LEPROTL1, SCAMP4, PPT1, DST, SGIP1, TCAIM, PIK3C2A, C19orf12, RNF146, DSCAML1, TTC32, CPB2, SNX9, DTWD2, GTF3C2, FLYWCH1, ARL13B, GDAP1, ATN1, CEP164, NDUFB11, ZNF415, ABCA5, IFRD1, AHR, ACTR1B, THAP2, NDRG1, ZNF208, ZSWIM8, SMIM14, DIP2B, IFNGR2, ARHGAP12, MOB2, CDIP1, NDUFS3, MAP2, RAP2A, CLSTN2, PHF10, UNC79, COQ4, CEP350, EIF4B, DYM, HBP1, RBM12, CYFIP2, PAQR3, ANKRD36, FAM171A1, HS6ST1, RC3H2, FAM3C, INPP1, SLC9A9, U2SURP, PRRC2C, ARHGEF10, EIF5B, FRY, FAIM2, ATL2, ZNF43, MCTS1, PRUNE2, PRKD3, RAB4B, SETD2, GPR37L1, SH3BGRL2, KIAA0930, ZMPSTE24, PRIMA1, STK38, MT-ND4, CHSY1, CRY2, AGO4, PPP1R14A, WWP2, SLC5A3, SRSF8, CNOT2, NECAP1, MAN2A1, CTNND1, KANK1, SH2B1, B3GAT3, NCKAP5, SRSF5, NDEL1, PDZD2, DYNC2H1, ZFC3H1, STARD13, ABL2, KCNIP4, SLC7A14, ZHX2, DZIP3, EFHD1, CDC5L, BANP, MRPL38, MYO1D, KIF13B, ZFAT, ZNF302, NAV2, NPTX1, PREX1, ZRANB3, ADARB2, DCBLD2, TIMP2, TWF1, TERF2, UFL1, PTPA, TMEM33, IQSEC1, FKBP8, RHOBTB1, VPS4A, SLC2A13, RRAGD, KIRREL3, CATSPER2, TXNL4A, CDH11, LANCL2, SCARB1, NAP1L3, ANGEL2, SMOC1, GUCY1A2, PRPF3, SPATA6, SEPTIN4, DDRGK1, DPH6, CDK5RAP1, ANXA7, MFSD12, GPATCH2L, ADAM10, SLC25A48, ETF1, PGAP2, ANLN, KHDRBS3, RB1CC1
